Paper: PMC5705997
Source: Rummagene, which extracts columns of genes from supplementary tables. Genes are given as human symbols even where the study used another organism, and not in the table's order.

Column: jcav08p3952.nxml--CD_Marker
Caption: Snail overexpression also stimulated the expression of other cell-surface receptors, such as CD**3**  Expression of surface markers in K562 ectopically expressing Twist1 and Snail: K562 cells were treated for 6-8 weeks with 4-OHT and levels of different surface markers were determined using FACS analysisCD44CD41CD34CD117CD61
Genes (5): KIT, ITGA2B, CD34, CD44, ITGB3
